Paper: PMC12633902
Source: Rummagene, which extracts columns of genes from supplementary tables. Genes are given as human symbols even where the study used another organism, and not in the table's order.

Column: pgen.1011924.s012.xlsx-pc_loadings_top50genes-Ensembl_gene_ID; pgen.1011924.s012.xlsx-pc_loadings_top50genes-HGNC_official_symbol
Genes (78): GOLGA8A IL1B SYNE2 NKX2-3 ATXN7 ROCK1 HOXA7 BPTF MYO1D PEG10 HOXA3 MMP1 FIBIN HOXA4 CHRM3 GOLGA4 PRRC2C CXCL8 LIMCH1 SLK SKAP2 KMT2C NEFH CSF3 COL12A1 PLEKHA7 AP1M2 TMEM178B FKBP11 TAOK1 TPD52 NBPF19 CXCL6 CTSK MDN1 HOXA5 PRKCZ GSTM3 SERPINB2 PLAC8 ERBB4 FAT1 DST PRAC1 KMT2A KYNU CCL2 SVEP1 CXCL1 ROCK2 NPY LCP1 HOXA2 EGR1 HOXA1 COL7A1 NFAT5 ANKRD1 GABBR1 KMT2E RASL12 STK26 PLEKHS1 CDCP1 SPEN SOD3 SMOC1 AKAP9 BRD10 GOLGA8B ZFHX3 ANO5 KISS1 TOMM6 TRIM61 KNL1 ASS1 TEN1

Column: pgen.1011924.s013.xlsx-Sheet1-WT_vs_Thy-1_KO_4kPa-24hr
Genes (22): CNOT3 KDM2B RNF2 EZH2 TET2 JMJD6 ZNF263 ERG SRF ZFX MAZ WDR5 TET3 EZH1 H2AZ1 KDM5B JARID2 SUZ12 SP1 MBD2 KDM4A TF
